Paper: PMC13603011
Source: Rummagene, which extracts columns of genes from supplementary tables. Genes are given as human symbols even where the study used another organism, and not in the table's order.

Column: v1.xml-Table_1-Involved_gene
Genes (5): FGFR2 IRF6 TBX1 TCOF1 TP63
